Source: Rummagene, which extracts columns of genes from supplementary tables. Genes are given as human symbols even where the study used another organism, and not in the table's order.

Genes (20): CCL5, NFKB2, CCL20, NFKBID, IRF5, OAS1, CXCL8, CXCL6, IRF1, IL6, MX2, TNF, CCL2, NFKBIZ, BIRC3, OAS2, NFKBIA, CXCL2, IL1A, ISG15
Column: 12864_2016_Article_2565.nxml--Gene_symbol
Caption: real-time PCR (RT-qPCR). Oligonucleotide primers specific for the following genes were used: Toll-like receptor **4**  RT-qPCR primer pairs used for amplification of target genesTLR4IL8TNFCCL20CCL5ACTB

Genes (6): TLR4, CCL20, TNF, CXCL8, ACTB, CCL5
Column: 12864_2016_Article_2565.nxml--Gene

Paper: PMC4806443
